Source: Rummagene, which extracts columns of genes from supplementary tables. Genes are given as human symbols even where the study used another organism, and not in the table's order.

Genes (26): JPT1, MMP13, NR2F6, E2F2, EIF4A1, SH2B1, FOXO4, HMG20A, TET1, PTEN, DDX1, PIK3R1, PPM1F, TCEAL1, RASSF1, SLC2A1, ITGA7, MAPK14, PHLDA1, KDM4C, CDC25A, NEK2, MAPK1, CREB5, PKLR, FOSL2
Column: cbm-18-437.nxml--Target_pathways
Caption: **Table 1**  Relationship between circRNAs and gastrointestinal malignanciesS6K/S6 pathwayMMP13/PTENWnt/β-cateninmiR-7/KLF4 and NF-κB signalsmTORRab10CDC25AE2F2LAST1PI3K/AKT pathwayPIK3R1miR-367-5p/p27 Kip1 axisAKT1/mTOREIF4A1NEK2PHLDA1p21miR-605/FOXO3/ABCB1 axisMAPK1HMG20AHN1FOSL2MAPK14HDAC and CDK2PPM1FTET1NR2F6PKLRRASSF1NUF2, PDXKJMJD2CSERPINAmiR-377/HOXC6 axisMACC1/METHI1FA, ADAM10Bcl-2/Beclin-1HOXA9, TNF-α pathwayDDX1GLUT1ITGA7APC2 and Wnt/β-catenin pathwayCREB5SH2B1FOXO4E2F5, BAG4, FMNL2

Paper: PMC8185857
